Paper: PMC9758200
Source: Rummagene, which extracts columns of genes from supplementary tables. Genes are given as human symbols even where the study used another organism, and not in the table's order.

Column: 41420_2022_1277_MOESM3_ESM.docx-0-Primer_Name
Caption: The − ΔCt method was used to determine CDO1 expression in tissues, and the **2**  Supplementary table 2
Genes (6): ATF4, GAPDH, CDO1, PPP1R15A, ATF3, TRIB3
